Paper: PMC10266353 (part 1 of 4)
Gene lists read by software from the paper's tables and supplementary files (Rummagene). Names were converted to human gene symbols, whatever the organism studied; row order is not kept.

Column: Table_13.csv--Unnamed_0
Caption: Click here for additional data file
Genes (654): VPREB3, S100A12, RNF213, SEC11C, HDAC9, BTG1, ERP29, TM4SF1, SLC6A14, PDZK1IP1, TNFRSF10B, YBX3, SSR3, RAB25, NFIC, C11orf96, TNFAIP2, LTBP3, APOL2, MS4A1, SQOR, AMOTL2, RSL1D1, RFK, KRT17, CYB5D2, VRK2, SEC61A1, IL1B, MMP1, RBX1, GCHFR, CNFN, FTL, MZB1, EIF4G1, JCHAIN, TMEM106B, ADAM9, KRT14, S100A9, GMFG, NR4A1, TMPRSS4, TNFAIP3, COXFA4, H1-10, SERPINB2, MAL2, CADM1, LYZ, GNAS, MYLIP, HOPX, FLNB, FOXE1, MT-ATP8, SERTAD1, SLURP2, SAMSN1, S100A2, UBD, PLAC8, RPS27L, KLK6, PRSS22, SUZ12, SCG5, NBDY, CD37, GBP3, CDCP1, JMJD1C, C12orf57, SAA1, CD74, NFKBIB, MOB4, IFITM3, TJP2, CAPG, GJB2, MRPL54, RPS14, TGFBI, TMEM59, S100A13, SOX15, BEX1, ANGPT2, GALNT5, SLC25A5, CAPN2, YPEL3, CD81, SESTD1, CYP27A1, BOLA3, SLC71A1, SAT1, TPM2, CALML3, PSMA3, MRPL33, CYSRT1, ERV3-1, NFKBIA, PLXNB2, TINAGL1, H2AC6, CXCL2, HIVEP2, PRPF40A, SPTAN1, MUC20, PARD6B, RTN4, SEL1L3, IFI44L, PDCD6IP, NECTIN2, PSMB1, SPRR2F, MX2, NCCRP1, MAB21L4, CXCL8, TBCC, BCAR3, CDKN1A, KIFC3, CTSA, SMIM14, PSCA, IER5L, KLK8, S100A10, PLEC, MGLL, IGFBP7, STAT1, NCF1, RPL23A, PIM2, CPE, UBA6, PAX9, HLA-A, NTHL1, FXYD2, NRIP1, PLCG2, ERBB2, ANAPC16, RPLP1, IGFBP4, NABP1, LEPROTL1, UBE2Q1, FAM114A1, SPRR3, KLF5, TRIM22, CLDN1, NUCB1, PNPLA8, NDRG1, DUSP1, IFITM1, GLRX, CTNND1, SBDS, RNPS1, COX6C, RRM2B, MT1X, GCLC, ALG2, F3, ATP6V0C, PLIN3, TMSB10, LYPD2, SEPTIN9, SEM1, KRT13, RHOC, SPAG9, GAD2, NRARP, PSMG3, DYRK1A, SACK1A, MVP, IFNGR2, DUOX2, GDE1, ST14, GLS, OAS1, ISG15, CD3D, NPC2, HBEGF, FKBP1A, SDC4, GNG11, CD55, HSPG2, UBN2, GADD45A, SORBS2, CSTA, XBP1, ALDH1A3, KRT78, KLK11, SRXN1, PPP1R14B, APH1A, KRT10, FOS, ITM2B, PHACTR2, LCN2, PSMB4, MDM2, DERL3, UQCC2, GULP1, XAF1, MDK, FABP5, CAV2, NET1, VPS37B, CXCL16, MT1E, ATP1B1, ABHD12, FCER1G, HLA-B, KHDRBS1, SLX9, PLIN2, GSR, CFB, MIEF1, KRT6A, DYNC1H1, IRF7, NCOA7, LY96, SCNN1A, MBD2, DMKN, EPC1, CLIC3, PLS3, ATP6V1F, SPRR2D, ADAM28, FAM120A, PPP1R15A, KRT16, ELOB, FOXC1, ABL2, SPRR1B, HSPB1, DUSP2, IRAG2, HLA-DQB1, DPP9, HLA-DPA1, P4HB, CARHSP1, HK2, HLA-DRA, SPINK5, MPZL2, TUBB2A, MT-CO1, SLFN5, POLR2L, MALL, FKBP11, PCSK1N, C1QBP, RIGI, PERP, CD274, CHI3L2, TACSTD2, PNRC1, FSTL1, PTPRF, CCND1, CHGA, NDUFS5, H1-2, NDFIP2, SNRPD1, FOXA1, NHSL3, IRF1, MMP14, NIFK, LYST, CCL20, GNB1, MLPH, RPS24, ADM, TNFRSF12A, SYVN1, RPLP0, CITED2, SPRR2A, CBX6, PTTG1IP, LSG1, KRT5, RTKN2, ZMAT2, PSMA4, RPL37, SCG3, ATP10B, LYPD3, RC3H2, ERO1B, LMAN1, ANKLE2, PDK4, CD59, S100P, PIK3IP1, DGKH, RNF7, TFAP2A, PKN2, PTBP3, HLA-DRB5, TPM1, RNF223, PLPP2, BAX, PI3, RND1, MXD1, HLA-F, CYBA, NUPR1, PLAU, TAPBP, CXCL1, ID2, IL24, APOBEC3A, IFIT2, HNRNPK, IFI6, IL1RN, CD24, CXCL3, ERO1A, HSPA5, DGUOK, TACC1, TPM4, HERPUD1, SORT1, PITX1, YWHAH, PFN1, TXNDC17, PRDX2, CEACAM1, NDUFB2, SLC45A4, RNF115, BAG3, DRAP1, SSR4, MAP1LC3A, SRSF3, TSTD1, OASL, CKB, DAPP1, LRRC58, HLA-DMA, BLVRB, ZMAT3, FBXO32, BRD4, PPP1R18, SPTBN1, DLK1, DUSP4, IL32, CTSC, CDH1, HSPA8, GBP2, CXADR, GIP, CDS1, SERINC2, ORMDL2, MAP1LC3B, SOX4, POLR2J3, RHCG, GDF15, APRT, VIM, HINT1, FBLIM1, TUBB, MX1, HIF1A, S100A6, DDX24, BASP1, ZC3HAV1, IFIT1, ENG, PAWR, H2AC19, ZNF281, FUT6, CEACAM7, SAA2, RIPK4, VSIR, PCYT1A, SDR16C5, DPF2, MACC1, MED13, RLF, PRDX4, DHRS9, BRI3, HSP90AA1, NDRG2, TIMP2, RGCC, PPTC7, SNRPG, DYNC1I2, ZG16B, NFKBIZ, HES2, WBP11, COL6A1, CAPNS1, LY6E, SMARCA4, IRF2BP2, PARM1, CDKN1C, UBA1, HMOX1, INS, TXN, STEAP4, CST3, ROCK1, MAT2B, TOMM5, LY6K, RNF39, EPS8L1, CRIP2, BST2, MET, NDUFB4, EIF4G2, GBP1, HSPA6, DUSP6, ALCAM, COX16, ARL5B, RDH10, CHMP1B, PISD, FOSL1, EFNA1, ANKRD37, TMPRSS2, GBP4, TPI1, TMC5, NECTIN4, PRSS27, CLTC, MYDGF, ASS1, SLPI, RHOF, TMEM40, TMPRSS11E, ZNF706, TGIF1, SERPINE1, IFI27, GBP5, FDCSP, MTCH1, SRI, ARRDC3, RBP1, GNA11, DAG1, C6orf132, NBL1, TMEM14B, NR4A2, ATP5PF, ARHGAP5, ECM1, WFDC2, PCMTD1, AHNAK, GRAMD2B, SLC2A1, ENY2, SNRPE, FXYD5, RHOV, PUM1, TRAF4, SERPINB1, CHTOP, DUOXA2, SORD, GADD45B, GLUL, CHGB, EIF2S2, PLAAT3, S100A7, TYROBP, MICOS10, TNFRSF17, DPH3, ITPA, ABCA1, CRCT1, HMGA1, C3, SAV1, PLAT, LRPAP1, NFKB1, PGD, CCDC85B, SQSTM1, ATP6V1E1, ITGB8, RHBDF2, TAGLN2, BCAR1, DUSP5, TMSB4X, DSTN, KARS1, TTR, TAP1, UPK3BL1, KLF6, DCTPP1, TNFRSF6B, DDIT4, HSPB8, ACTN4, G3BP1, MUC1, CLU, HLA-DRB1, ANGPTL4, YWHAZ, DSG2, SPCS2, EZR, COPRS, JUND, KLF4, SFPQ, HMGB2, RAB6A, TMPRSS11D, CALR, BIRC3, IL2RG, PARD3, CRK, NRBF2, IGFBP3, FLII, IER3, TSC22D1, TUBA1C, BCL9L, LAYN, UQCR10, RPL30, SPRR2E, CTNNB1, UBA2, PTTG1, OCLN, KDM6B, TXNIP, SPINT1, ATP13A2, RPS12, S100A8, IL6, LRG1, JUN, SLC26A9, CAMK2N1, KRT80, NQO1, CSTB, NME2, PHC2, GORASP2, GCLM, NUCB2, LAMB3, MYH9, TGM2, GRHL3, CD79A, COL6A2, MAL, SERPINI1, MTUS1, HLA-DPB1, SPRY1, SMAD3, CCN1, ABI1, RSAD2, MYOF, CXCL17, EGFR, RTN3

Column: Table_7.csv--Unnamed_0
Caption: Click here for additional data file
Genes (2396): PPP4C, METTL17, AKTIP, PHACTR1, AHCYL1, CD37, NOP56, HNRNPC, EIF2AK4, HACD4, TMEM123, NIBAN1, COMMD4, CCND2, ZNF395, HSP90B1, SPART, CD48, DCP2, LYST, MIA3, LAMTOR4, SH3BGRL3, PPP4R2, RACK1, ZFAND3, HSP90AA1, TIMM17A, ITGB7, C5orf24, LAT2, PFDN5, TMEM223, RPS24, PDCD6, ABLIM1, CLSTN1, MRPS15, IRF8, APPL1, RPL38, OPA3, CCDC90B, TRAF3, GPATCH2L, ITGA1, AHR, DDX24, DIDO1, POLR1H, ZFAND5, MIB1, ATF6, RPL35, RUNX3, RPL41, TMED2, DRAP1, UBE2B, SATB1, MRPS34, NDUFAB1, TNFRSF17, CDV3, SMARCE1, MXRA7, INPP4A, RORA, NDUFS1, CUX1, RBIS, PTGER4, IZUMO4, U2SURP, CHST11, SEL1L, SRSF4, CYP51A1, HHEX, USP14, MOB1B, NDUFAF3, MOCS2, RPL7, GIMAP1, TRMT6, H2AZ1, CEBPZ, GMFG, RPA2, DNAJC21, USP48, CSK, SDF2L1, FLYWCH2, TRDMT1, IQGAP1, SYNCRIP, RBL2, PEBP1, ZBTB44, PCYOX1, UQCC3, TRIP12, SCO2, IL17RA, EXOSC6, TATDN2, LAMTOR5, REEP5, RPS27A, DENND4A, SELL, RNASEK, EBPL, FAM50A, LSM8, SERBP1, CDK6, PCNP, IDI1, IFI30, IL2RG, ARRDC3, CHMP2B, FLII, PEX16, CD164, DBF4, SPIB, SH3GLB1, HSPA9, ATP5MC2, CD4, ITK, PYHIN1, YWHAE, DGKA, ELK4, EXOSC7, UQCRQ, CCR6, GATAD2B, CD3G, RAB31, INO80D, NOP53, RASGRP1, KIF3A, FCER2, S100A4, BCL11A, POMP, MTDH, SNX2, MACROH2A1, HM13, RNF170, MLLT3, RSL24D1, KLC1, CD74, STIP1, ATF3, KIAA0586, TMED5, PPM1G, CORO1B, SYAP1, CCPG1, TMEM116, CYLD, BCL2, SELENOS, FAM107B, FBXO3, TRAT1, SAMD1, HAPSTR1, CNNM3, TNFSF13B, STRAP, ANKH, RAB30, MTX2, POLR2G, NDE1, MTFMT, CD6, TM9SF2, IL32, TRIM27, CLIP1, ZFP36, RSBN1, IL7R, EIF4A2, TTL, DNAJC1, MGMT, SLTM, ADA2, PSMB8, FAM89B, LRRFIP1, NAMPT, ERN1, MRPS17, REX1BD, GRPEL2, RPL23, CENPC, SEC11A, STAT4, CERS2, FURIN, NLRC3, TFE3, MMP24OS, APRT, RPL39, HBS1L, ZC3H7A, PPIE, COX17, SNRK, CD63, IRF2BPL, CIITA, ACTB, TIMCC, RBAK, MT1F, RCN2, VDAC1, PSMC4, PRR13, AFF1, PSMD13, TMEM160, PSMB6, C1orf56, DUSP5, CERK, ACTN4, GPR183, SCAND1, CYTIP, FIBP, RAB8B, YWHAZ, FDPS, ARHGDIB, MRPL20, GLIPR1, AP3M2, GIMAP4, ELOB, TSHZ2, TSPYL2, TLE4, RNF166, TMED10, ERCC4, MT-CO2, PDE3B, ORMDL1, TBC1D17, ERBIN, MBTPS1, PAK1, FAS, TUBB4B, MARCKS, ZNF275, HOXB2, RBM8A, ATAD2B, SRPK2, HS2ST1, CWC15, EMC8, SLC35A3, TNFAIP8, SIRPG, KDM5B, EIF4A1, LSM3, SOCS3, SH3KBP1, KLF6, SNU13, PPP1CA, OSTC, ACADVL, ENY2, STAT3, DUSP11, IVD, RAVER1, MT-ATP6, IRF2BP2, PAM16, HNRNPUL1, ZNF451, MRPS22, TOX4, PDPR, DHX36, TRIM4, HECTD1, UQCRC1, TOMM20, ZNF281, FAM174C, POLR2I, SPCS3, TENT4B, LPXN, CD81, BAG3, GHITM, HMGB2, NOL7, RBM39, TIMM17B, RUVBL1, HNRNPH2, AARS1, DNAJC19, ARHGEF3, SBDS, CAP1, AMIGO2, VAV1, ANAPC16, POLE3, TMEM87B, MAP1LC3B, ALG5, SCMH1, USP47, ZCCHC8, MYBL2, MGST3, PYM1, OSGEP, CCDC91, COX4I1, RAB1A, RPS16, STARD7, MOB1A, HEXB, TRAM1, GOPC, OSTM1, PEA15, NICOL1, MRPL57, SDHC, GLB1, ILRUN, KIAA1586, PRKCA, ANKRD10, RABGAP1L, CCDC59, PHPT1, FBL, RAP1A, NDUFB6, NEK9, EPRS1, CD226, PHTF2, EP300, CLTB, SUPT5H, CNOT4, RPS21, NDUFA3, CKLF, ERGIC2, CMTM6, FYN, SPCS2, RPS11, FAM32A, TMCO1, HELZ, SFSWAP, CDC50A, ALOX5, BAZ1B, FAM177A1, UBR5, RPL26L1, CUL5, WDFY4, CD96, ZBP1, NR3C1, KRTCAP2, TMEM14B, GTF2I, MCEE, SEC14L1, PABPC4, ABCD2, ZNF580, NFIA, FAM204A, RELB, MS4A1, AP3D1, DCAF16, CANX, CD7, ARGLU1, TXN, ARL6IP1, COXFA4, BCCIP, HIPK1, RYK, RAB5IF, JPT1, PTPRA, IFNAR2, IK, KRAS, SLAMF7, SLC7A5, ARF5, TSPYL4, TARS3, RPL37A, FUS, APEH, HDAC1, TRIAP1, OCIAD1, TCF7, JUNB, SLC1A5, NCOR1, ECI1, WDR59, COPA, RUNX2, MTFP1, SSR2, BLCAP, NSMCE2, SRSF3, SNRPD1, ATAD5, ETV3, CD58, RALGPS2, NT5C, PDE7A, CCDC167, NONO, NMRK1, SLC71A2, OGT, IL6ST, SMARCC2, YIPF3, DNAJA2, PGK1, LENG8, S100A9, ZNF207, GYPC, POP4, AMD1, NDFIP2, GSS, MRPL18, GLRX5, ATF4, RBM25, ST13, NDUFA11, HADH, LAMP1, ACBD6, ATP5F1C, TAPBP, FKBP3, MICOS10, UBE3C, MRPS18C, EMC4, RIPK1, RBMS1, PLCG2, PSMA5, DOCK8, SNRPF, GPAA1, ARL6IP5, ZGPAT, RPS6KA5, ETF1, ZMAT3, LUZP1, PNN, ENTPD4, BRD1, SRSF1, USP22, COPE, HTATSF1, DCAF5, SUGP2, C6orf62, ASAP1, NDUFC2, DNAJC3, UBE2J1, SRI, FDX1, MRPL17, EIF4G1, DDHD1, POLR2K, UPF2, TAF2, XAF1, FMC1, ATP6V1E1, CD86, TAX1BP1, MT1X, SYF2, ABHD5, UBLCP1, GBP2, TAOK3, YAF2, CAPN7, CSGALNACT2, JKAMP, TPST2, GADD45A, CELF2, RAB2A, TSC22D3, ZNF12, PEX26, CD19, SERPINB9, TXNDC17, TMEM33, PKM, DUSP23, LAT, MRPS6, DUS1L, ABTB3, HTRA2, TRRAP, NIPA1, KMT2A, RBM38, EML4, HNRNPH1, RPS10-NUDT3, TMEM170A, PSMB2, NSD3, MED1, FBXW5, SNRPN, HCLS1, MAP4K4, UBE3A, TUT7, RALGDS, CAMTA2, RAB5C, IFI44, MAN2B1, DCTN1, TMEM41A, SLC25A44, SLC35D1, ATL3, CBLL1, SOD1, CLDND1, TRAM2, RNF213, FOS, TTC14, HMGCS1, XRN2, MZT2A, RPL36AL, ARIH1, ICOS, BANK1, MAPRE2, TESPA1, KMT5A, JTB, PPP1R2, SUMO1, RNMT, MAN2A1, GATA3, SEC63, CAMLG, GPX4, CEP350, STX11, WBP2, ATP6AP1, CHFR, VAMP5, HLA-DPA1, CHST12, MPC2, PNISR, EIF1B, RPS15A, RPS4Y1, GLRX, SRPRA, KDM5A, KGD4, MARCKSL1, PHACTR2, NOTCH1, USP33, GTF3A, SYNE2, SEC22C, GSTK1, PLIN2, RPS27L, LSM14A, EIF2B5, SNRPG, GZMA, SUPT16H, SLC25A6, OTUD5, TNFSF8, PRKCI, ST8SIA1, RTN3, TNFRSF25, MT-ND4, NUP50, STX6, ATAD1, MYH9, NDUFS8, JOSD1, EIF4G2, CWC25, EEF2, AKT2, TP53INP1, FKBP11, KDM6B, MRPL21, PRKAR1A, BIRC6, RALA, BACH2, SSR3, RER1, PTPN1, TIMMDC1, NDUFA2, ATXN7L3B, MTR, ASAH1, ST8SIA4, CTSZ, ZBTB24, RPS6KA3, BCL11B, WIPF1, FRG1, HLA-DPB1, RABEP1, SMIM7, TARS1, PTEN, TMEM50A, SELENOW, TRAPPC5, UBE2L3, NAP1L4, RESF1, PITPNC1, DNAJC15, DDX6, ARPC1A, GTF2B, PBX4, COX5B, S100A11, MYO5A, ATP5MC1, CTSL, AHCTF1, DCAF8, EED, KDSR, ATP5ME, MT2A, ERAP2, BPTF, CBX4, RPL22L1, LTB, GADD45B, RPAIN, GTPBP4, KDM1A, DNPH1, BCL9L, RPRD1B, SMARCA2, VPREB3, MAGOH, BAX, POLR2A, CCNL1, TM9SF3, PSMD7, SYNE1, NAA38, BTG1, OPA1, SERINC5, SMIM10L1, UFD1, ALKBH5, ANXA5, SERP1, PHAX, UBE2W, HMCES, GLCCI1, GNAI2, GSTO1, SSBP1, GPR65, MYD88, SELENOM, EID1, HDAC2, SPCS1, ATP5MC3, ABCC1, ADAM28, IFITM1, EIF4EBP2, TUBGCP5, IL1R1, MBNL1, TACC1, EIF3B, SP3, ARL4C, SURF2, HSPE1, ORC4, SRA1, PRDX5, PASK, PARK7, PTPN11, HSPH1, ARIH2, MXD4, RPL29, MX1, ZMYM4, POLR2F, ISG20, DNM2, CAB39, TRAPPC8, CLIC1, RPL3, MANF, CD3D, DHCR24, SRPK1, CLEC2B, CCDC107, TMT1A, SEC31A, MICU2, ZNF708, SERTAD1, DDB2, GNG2, NAA50, CIAO2A, GBF1, CLPTM1L, RSBN1L, TNIK, PFN1, MYL12B, IKZF1, MAP2K2, TCAF1, PRMT9, GALNT10, CTSA, MPC1, MTLN, RBM6, MRPL41, UBE2S, OXNAD1, WDR7, HECTD3, HLA-B, TNFAIP3, SPG11, CALU, RANBP9, SEC61G, NABP1, LAMP2, ZC3H13, ZNF227, TMEM219, BBLN, RSRP1, PAFAH1B1, SLC1A4, ICE1, ETFB, RHOBTB2, COQ10B, CLTC, KIAA0319L, EIF3K, IBTK, SURF1, ERLEC1, GPBP1L1, CD28, UBE2Q1, MED13, MRPL36, LSM1, TCEAL8, MPHOSPH10, VTI1A, MDM2, SEPTIN11, CIAO2B, SMIM26, TSG101, CDIPT, MALT1, COPS3, CLPP, PHF20L1, ITPA, NIPBL, RHOC, CDC42, TASOR, TRIM28, TOP2B, SUB1, ACIN1, SIRT2, MRPL13, PEDS1, WNK1, NHERF1, RNF19A, DLG1, NUCLEOLIN, SQSTM1, PDCD4, ZNF664, RNF125, SRFBP1, HSPB1, ATP5F1A, MYO9B, TNFRSF4, CXCR4, TXLNA, NEDD8, ITGAE, ZNF644, TCP1, THYN1, VPS26B, SEC11C, ZNF721, DFFA, SEC61A1, ANKRD11, C12orf57, C22orf39, ZFC3H1, RDX, SRP19, GIMAP7, NCOR2, ITPKB, SLC3A2, TBC1D15, IMMT, CHMP4B, NFATC2, NME2, CDC37, GSPT1, XIAP, CDKN2AIP, TFDP1, SNAP29, SACS, CCNT1, CPEB4, FXYD5, ATP5MF, VKORC1, KMT2B, MRPS21, NUCB2, BUB3, RAD21, FLNA, IRF2, HIGD2A, RARS1, NDUFB1, ERGIC3, UXT, SELENOK, PRKACB, TNFRSF18, EEIG2, VMP1, YPEL5, SFT2D2, NUP62, BRI3, BECN1, SDHAF3, RTRAF, SF3B5, PABPN1, PPT1, ACAD10, UBALD2, SLC27A5, TRAPPC10, RPS25, DHRS7, MRPS24, DR1, HSPA5, SMG1, TMEM183A, MBD5, KPNA5, S100A2, ATP13A3, TTC39C, MKLN1, CSNK1E, ITGB1BP1, HMGN1, TLR10, SLC12A2, SAMHD1, UQCR11, RBPJ, RAB39B, ATP6V1B2, ZMIZ2, HADHB, LYL1, TNFRSF10B, PERP, GABARAP, MPHOSPH8, SKA2, RPS23, ELOC, TMSB4X, DAD1, STK40, SPATA13, CD5, CTSC, CD70, RASA2, IREB2, UBE2V1, ANXA6, NAAA, EXOC8, SYNRG, JUN, DDX21, ARHGAP15, AAMDC, GLS, BUD31, TMEM165, CHMP2A, PLD3, VMA21, SLC16A3, DGUOK, ATP6V0B, MR1, SWAP70, NR4A1, SYPL1, DYNLRB1, LSP1, NDFIP1, RRM2B, BORCS5, JAK3, RFLNB, RCAN3, MDP1, CNIH4, COX8A, HUWE1, ZC3HAV1, PSMB3, LAGE3, TPM3, TNFSF4, SEPTIN2, CNOT7, PCNX1, HLA-A, GTF2H5, GPRIN3, PPP2R5C, GDI2, MYDGF, VCF1, KAT6A, PSMB1, SMARCA4, ZNRF1, BLOC1S2, RNF149, DUSP2, SLC2A3, CDC26, JCHAIN, ITCH, TFG, ALOX5AP, PANK2, CFDP1, TPRKB, NOP10, UBL3, CPSF6, C3orf62, ZC3H8, ANAPC11, RPL24, FAM168B, ABCB4, HSPA8, PIN4, CD3E, P2RY8, ELL2, IFITM3, NCK1, DDX17, ID2, CSTF3, MESD, PRDM1, ARPP19, MTG2, NDUFAF8, MAN1C1, MX2, CD40, MRNIP, CD24, PSAP, ATP6V1F, ATP2B1, RASGRP2, VPS35, LMAN1, CISD2, CMTM3, CYBA, TNFRSF1B, ADAR, TIMM13, SS18, RGS10, XRN1, TMEM185A, RGCC, TMBIM4, STK17B, MAX, SLC38A2, PAG1, POLR3GL, DUT, MAST4, PSTPIP1, ERVK3-1, RBM47, PRDX6, BCAS4, ARL3, WDR26, CCDC186, C9orf78, SDHD, ITGB2, EGR1, IRF4, RPS14, LCP1, BEX2, NIT2, MIEN1, PRPF38A, NDUFB7, ITM2C, EFHD2, SET, TPM1, KLF2, MRPS26, SMARCA5, HLA-DOB, PKP4, F2R, LMNA, WRNIP1, DBT, CALM1, ZFP91, ZBTB7A, ZNF654, BOD1L1, GIT2, PPID, CEP170, MAN1A2, VHL, MED13L, DOCK10, KHSRP, DOK2, HP1BP3, TCF4, BRD4, PARVG, LY6E, COA3, IKBKB, H1-4, H2AZ2, ZNF292, NENF, TTC3, GTPBP8, VDAC3, BEX4, RBM33, TECR, RBM4, N4BP2L2, DDX3Y, RAB27A, CHCHD10, ZBTB1, MVD, ZC3H12A, RBM43, DDIT4, PSMA3, UBE2G2, TNRC6B, ASH1L, SRGN, COQ4, HERPUD1, CCDC124, VIM, RBX1, PRKCH, CD40LG, RAPGEF6, TUFM, FBLN7, ATP5MJ, DNAJC8, EMC7, MON2, FCRLA, POLR2L, TIFA, TBL1XR1, NUCKS1, UQCRH, PFDN4, PJA2, RPAP2, TAF1, TNPO2, SRSF8, CYCS, HVCN1, CAPZB, ROMO1, NCF4, MRPL52, B4GALT3, POP5, YME1L1, GNAI3, BPNT2, SETBP1, ODF2L, MT-ND3, IKBIP, YTHDF3, VPS53, COX7A2L, ME2, RASSF3, CALM2, HLA-C, MZB1, CNOT2, PMEPA1, GLRX2, IARS1, HLA-DRB1, SLC25A28, PRPF40A, ABHD17A, GNG7, PPP6C, SPTY2D1, COPS2, DYNC1H1, AGPS, RAB5B, CREB3L2, NDUFB8, NME3, HINT1, ADD3, KPNA1, COMMD6, UQCR10, AGGF1, YWHAB, RPLP0, MAN1A1, MT-ND2, COMMD1, CBX3, CBLB, SMIM14, FYTTD1, HSBP1, RPL35A, DOCK2, CCNH, RASSF5, PFDN2, FNDC3B, N4BP1, MIF, BCOR, CTLA4, DYNC1LI2, TRAPPC1, PDIA3, SAR1B, TNFRSF13C, SF3B1, SMIM12, WDR82, PPIB, EYA3, PSMD11, SKAP1, PSMD8, TPD52, FLOT1, IFI27L2, TTF2, TRAPPC2L, TRIM26, AKAP13, PLAT, COX7B, SSR4, STOM, TFDP2, KLRB1, SEPHS1, COMMD3, OTUD4, SNRPE, DENND1B, SPAG9, VPS37B, CCDC69, KPNA6, CUTA, KARS1, COX7C, STING1, RPN1, TIPARP, VPS28, EEF1E1, GOSR2, MT-CO3, EBF1, TAGLN2, MZT2B, GSTP1, PGS1, RPL28, TRMT112, SNRPB2, PPTC7, GPSM3, NDUFB3, BASP1, HCST, VPS29, TXNL4A, PPP1R15B, KDM2A, UBB, HDAC7, TESC, NIPAL3, MCFD2, DIAPH1, CSTB, POLR1C, SPATA33, RBBP6, ABHD16A, URI1, PIGM, SUPT6H, MRPL33, SURF4, GRK2, ROCK1, CD2, PSMD6, COX6B1, RPS12, POLR1F, PHB1, ARID2, CAND1, MSI2, BTK, DNAJB1, PPP2R5A, BCL6, HNRNPL, SLC38A1, C18orf32, PCBP2, MRPL51, TMEM184B, SUZ12, DPM3, ARID3B, KCTD20, PRDX1, SNX6, SLC7A1, IL16, UBN1, C21orf91, DNAJA1, CD72, HMGN3, BLK, GOLM2, MIA2, CHCHD1, TSPAN14, HDIP1, PRRC2B, ZCCHC17, CD27, MT-ND4L, NOP14, DUSP1, HLA-DQA1, NFE2L2, B2M, ANP32E, RNF114, NKAP, COX5A, CD38, XRCC5, GIGYF2, SRM, BRD8, TPI1, PIK3CG, CHD3, KHDRBS1, RGS1, SNX22, REV3L, TMED9, WTAP, GTF3C1, MT-CO1, DCTN3, CNIH1, CDC42SE2, UPF3A, AFG3L2, ARHGEF6, PCSK7, TXNDC5, RILPL2, ABRACL, TMSB10, COX14, UBXN4, PRDX2, SIL1, RPS18, LEO1, TXNDC11, COX7A2, SOCS4, NCOA3, DYNLL2, ARLN, CANT1, C15orf61, TSC22D2, H3-3A, CBX6, NUP98, RRBP1, LY9, ZC3H12D, PSMC2, FKBP2, ILF3, EPB41, PTGES3, RPL26, UFL1, SAR1A, ARPC2, TMEM230, SUCLG1, CENPX, LY96, USP16, UBL5, STAT5A, CACYBP, YIPF5, C11orf98, GFPT1, ITM2B, NRDC, PCF11, NFKB1, PDLIM1, ZNF493, CFL1, CXXC5, ISCA1, HERC1, CDCA7, SNRPB, PSMB5, TMEM14C, XPO5, ATXN2L, IL4R, SEC24A, NTMT1, PSD4, JUND, AP2B1, TBC1D2B, WWP1, HLA-DQA2, CD22, SRP9, PSMD2, SPRTN, ATP5IF1, PRPF38B, TMEM59, NAGK, CCDC71L, ATP6AP2, SUMF2, SMARCB1, IQGAP2, PSMD14, RPLP2, CLCN3, PAXX, CYBB, SRSF6, MTCH2, LCK, HYOU1, XBP1, RANBP6, IRF9, ANXA7, TUBA1A, PSMA7, NDUFS2, BOLA3, CMC2, PCMT1, PIK3R1, MAN2C1, LIMS1, CISD3, PTPN13, MT-ND6, CAPRIN1, ATP6V0E1, LCN2, ATF2, GBP5, MAFG, TMBIM6, TRAF3IP3, ABHD14A, CPSF2, TRAPPC6B, ZNF609, MICU1, SDF4, TIMM8B, PIP4K2A, RAPGEF1, GOLGA7, THEMIS, THOC2, VPS25, XPO4, ABI1, RPL13A, LEF1, CTNNB1, TENT5C, METTL5, MAPK6, PGD, RNF181, TAB2, ATP1A1, EVI2A, REXO2, MCL1, EVL, RPS29, PTMS, NPC2, AKAP11, RB1, PTBP3, FCRL1, SNRPA1, CDC73, ATP5MG, AHNAK, ENO1, SETD2, TMEM140, GRAMD1B, MLEC, SAMD9, RIPOR2, CHMP3, CTSB, HNRNPA3, PPM1B, RECQL, HIPK2, RPS19, RAP1GDS1, ATP5F1D, TMEM35B, SCAMP2, LPAR6, CSRNP1, WDR11, LTV1, PDCL3, FTH1, RNASEH2C, SAMD9L, CALCOCO2, ADH5, PSMC6, RWDD1, ACAP2, APPBP2, CALM3, SSU72, AURKAIP1, NUDT21, MRPL54, TFB1M, IFIT3, XPO1, GOLT1B, RSU1, MRPS11, EBAG9, EZH2, BIRC3, CSDE1, SREK1IP1, TOR1AIP2, ACTR3, UGGT1, CIB1, HPF1, RANBP2, SFXN1, PCM1, SLC25A3, RGS19, MED31, YWHAG, CEP85L, PSMD9, FBXW7, FXYD1, SMC6, UBE2V2, RPL27A, PTPRE, SFPQ, ATP5PD, DCAF13, DERL2, MTERF4, UFM1, ARPC5L, SAP30, CD69, HLA-DRA, COX6C, RBM27, SEC16A, COPS9, TERF2IP, CREG1, UBA52, VOPP1, FAM162A, FRAT2, EIF3I, ARPC5, NDUFC1, PDCD5, RPN2, NDUFA12, SEPTIN7, P4HB, ANKRD17, TMEM245, LIX1L, CHMP5, KLHL6, SLC25A40, TM2D3, ZBTB38, CRNKL1, PTPN6, MDH2, RNF7, GALM, NFKBIZ, STAT1, RALBP1, TMEM50B, TSPAN33, ANKRD39, RPL30, JPT2, NCAPD3, LRRN3, SYTL3, PHF2, DERL1, TCL1A, ITM2A, VAMP8, PREX1, ATXN1, ZCCHC9, GNPAT, EPC1, LDHB, SMIM15, MKNK1, SSH1, CHCHD2, SPOCK2, CPNE5, TPT1, NFKBIA, BLVRA, BHLHE40, ABCA5, UQCC2, PPP1R15A, BLVRB, RPLP1, STOML2, FNBP1, SF3B6, PHC3, MAFK, CERT1, HNRNPH3, ABCF1, ARMCX3, GCC2, EIF1, EAPP, YIF1A, RAB10, PIM1, TTC1, TMEM208, EEF1G, NCBP3, ARL14EP, NDUFB10, RRAS, AIM2, DBI, WDR1, RNPEPL1, CRELD2, PRKAR2A, SND1, NEMF, PRPF8, STK4, C1QBP, LEPROTL1, S100A8, DECR1, PTPN2, SHISA8, DUSP4, TCAF2, S100A6, UTY, BCL2L1, SBNO1, SH2D1A, EDEM1, KHNYN, TRPM7, TNFSF10, NDUFV2, PLEKHM1, TTC17, MINPP1, SMIM19, ASCC3, CD180, LY86, ZNF37A, TYW1, HNRNPK, CRIP1, SEPTIN9, RPS6KB1, TMEM258, IL15RA, REST, BAG1, RPL18, NDUFB2, RFK, THOC7, CD59, AQP3, OGDH, BLMH, COL9A3, CD52, STK24, PAIP2, PIAS1, TIGIT, PHF3, COX20, CDKN1B, GPR171, ATP5MK, NFAT5, PDXDC1, LTN1, PPP1R35, NFATC2IP, NDUFS6, CLINT1, TFAM, PTPRC, UBQLN1, HIC1, MACF1, ATF7, CCNY, RNF19B, OST4, RRAGA, EMB, ADRM1, SYNGR2, SLPI, CEP120, TTC32, RAB1B, MCC, SLC20A2, ZNF585A, BZW1, WDR33, RAP1B, RPL22, COPG1, ZNF706, PKIG, SCRN3, ARID1A, NDUFA13, PIM2, ABHD2, POGZ, NARS1, NDUFB4, IP6K2, BMPR2, YIPF4, EIF3J, BTG3, SERF2, EIF3A, STK39, S100A10, UBE2D3, KDM3B, TOMM6, CALR, SDHA, ZKSCAN1, ALG2, PDK1, SDCBP, CALHM6, ICMT, CDK5RAP1, NDUFA7, GPR155, SEC61B, ZNF428, DNM1L, PRKACA, PSMD1, IKZF4, EIF5, CD83, NBR1, PLEKHF2, SNRNP70, MFSD8, ISCU, RNF145, ATOX1, ZNHIT1, HLA-DQB1, ALDOC, KTN1, CDC42SE1, PRPS1, SNRPD3, RTN4, RBM17, SAT1, RNF115, MON1B, CD44, SMC3, AAK1, RAC2, RFTN1, TSPAN5, APOL6, ZNF430, TMED4, UCHL3, DDX52, RPS28, BACC1, PRRC2C, MT-ND5, DHRS3, IVNS1ABP, TGFB1, CNPY2, ITGAL, XPC, UBC, THAP11, CAMK2G, PDIA4, PTPRJ, COA5, FKBP5, ETNK1, NCKAP1L, YPEL3, NUDT5, TOX2, CNOT3, TALDO1, SMAP1, PGAM1, CMSS1, GOLGA4, YY1, RBBP7, SLC5A3, GTF2A2, SON, ITGA4, TMEM134, KIAA2013, PTP4A2, GM2A, TMEM126B, AIMP1, SEM1, MPPE1, RAB21, SREK1, USB1, DEXI, SMNDC1, SAMSN1, DLD, TMEM167A, PPP2R2D, SELPLG, CENPK, GNPDA2, EIF2S2, EFCAB14, CASP8AP2, KANSL1, CCAR1, TPR, PAK2, PTAR1, TCTA, PIGX, SHARPIN, ARMC1, CGGBP1, GTF3C6, APBB1IP, STAM, NCOA7, BICDL1, AGPAT3, SNRPD2, CEBPB, TLE5, ABHD13, SFXN3, KIF2A, SLAIN2, GPR15, ZSWIM8, PSMA4, KIF13B, AGO2, IFITM2, TMEM154, CLTA, NIBAN3, OSBPL9, PHIP, SERINC3, UGCG, AP2S1, BCL7A, UBE2E3, PDK3, WIPI2, AKAP9, TNFRSF9, SKIC8, SMAP2, CD247, SLC35A4, RFFL, GAPDH, RDH11, NCAPD2, PSMB4, TC2N, ENOSF1, MAPKAPK2, FASN, ATRAID, DPP7, PANK3, LUC7L3, UVRAG, MT-ND1, SIRAL2, PPIA, CD79B, RHEB, GCLM, AKR1A1, TM7SF3, CYB5R3, DENND3, CDK2AP1, PIGK, SDHAF2, KLHL24, PPDPF, RWDD4, DPM1, PCBP1, TIMM10, DHX29, DDX5, PLAAT4, DDX42, SUMO2, CCSER2, ACP1, KRT10, FTL, SRSF2, RB1CC1, GNAS, TOP1, RUNX1, HACD3, SLFN5, SPG7, MFAP1, TPM4, PCDH9, SOS2, H3-3B, SUCO, ABCG1, VCPIP1, LSM5, EXOC4, UQCRB, COTL1, NAP1L1, TSPAN3, ATP5F1E, KRI1, ARHGAP1, PBXIP1, ARHGAP18, ATXN3, MCUR1, CLPX, ARFGEF1, UBE2H, USP9Y, CCDC57, POU2AF1, PPP2R3C, ATP6V0E2, CAPNS1, DIP2A, ARF4, OSBPL8, ANKRD12, TIMP1, SS18L2, DDX60, ACTR10, UQCRFS1, FYB1, INPP4B, LCP2, ECH1, H2AJ, ATRX, RPL34, DPY30, TPGS2, FCGR2B, PNPLA8, RPS8, CORO2A, CTSF, C12orf76, FBXO11, SRP14, PEX39, INTS6, C19orf53, LGALS8, RPL36, SNF8, PGLS, SLC35B4, AP1G1, GABARAPL2, H1-3, CREM, CYSTM1, NXPE3, HABP4, CASP8, MS4A7, EMC6, CDCA7L, NOP58, OXCT1, MCPH1, ELF2, ARFGAP3, MBIP, SNX29, HNRNPAB, TANK, PURA, NDUFA5, RAD50, SERPINB1, HLA-DMB, KSR1, AFF3, ZC3H6, TSLIG1, PPP1R16B, USP3, ARID5B, TXNRD1, NMT2, SNX3, GUK1, IDS, ZRANB2, NDUFS7, EIF5B, MANEA, ZNF655, GNG5, RPL23A, SYTL2, DCXR, EWSR1, DHX15, DDX3X, COPB2, HLA-E, LARP4, DYNC1LI1, MIER1, TRIM33, ACYP2, UPK3BL1, BRK1, CFLAR, BTF3L4, RAB3GAP1, SPN, TAF3, TFRC, SRP54, API5, CHD8, OSTF1, STT3B, SLC35E2B, NDUFS5, SAP30BP, NPLOC4, WDR37, GGNBP2, NDUFA1, LPIN2, PSAT1, PI3, PDE4D, EEIG1, F5, PABPC1, PPA1, SP110, RPL37, GOLGB1, RPL13, KLF10, PA2G4, ZCRB1, PREB, SH2D2A, CD99, YWHAH, RRP1B, FBXW2, ARID5A, ACLY, REL, EIF4E, CALCOCO1, SEPTIN6, NFE2L1, AKIRIN1, PITHD1, TAF4B, BORCS7, MT-ATP8, PAX5, DYNLL1, COX6A1, TSLIG3B, CD47, POLR2J, CCNK, PLGRKT, DNAJB11, INSIG1, RTF1, ATP2B4, FPGS, TAP1, A1BG, UBA3, TOMM7, SASH3, BUD23, NANS, PIM3, SERINC1, AP2A1, MYL6, NDUFA6, ATP1B3, GADD45G, MAZ, LMAN2, UBE2A, PAWR, NECAP2, GIMAP5, DNMT1, BIRC2, DSTN, TARDBP, ATF7IP2, TXNDC12, MT-CYB, SCIMP, LMO2, RIC3, LGALS3, RBBP4, ATP2A2, G3BP2, CTSD, ENSA, UQCC5, RYBP, TAOK1, MAF, CHURC1, SAP18, TSEN15, NINJ1, DHX30, IL2RB, ATP5PF, COA8, CCT2, ETV6, UBA1, EDF1, SLC30A7, ZAP70, SRSF11, FOXO3, XPOT, UNC50, NUBP2, DYNLT1, BCAP31, NAPA, CSNK1G3, LYN, MYCBP2, MTHFD2, SKP1, ZFR, SLC16A1, ID3, HLA-DMA, STX7, TMA7, RIF1, H1-10, POU2F2, NAA10, VCP, PET100, BSG, ACTR2, RCSD1, MSN, MARCHF1, VAV3, ERH, MBP, LEPROT, ETFA, NELL2, PSMG3, CAAP1, CAMK4, DCUN1D1, ASB2, SMAD5, MEF2C, LAPTM5, PFKFB3, ZNF831, OCIAD2, FOSB, PPP1CB, PAIP1, BATF, SLC25A46, ZEB1, ATOSA
